Source: Rummagene, which extracts columns of genes from supplementary tables. Genes are given as human symbols even where the study used another organism, and not in the table's order.

Genes (7): FAU, RPS27, RPS28, RPS26, RPS29, RPS25, HTR1E
Column: main.nxml--Unnamed_0
Caption: C-72 and a batch (ASF-Ref-1 BATCH 3) of 8 different reference sera were tested (**Table 2**)  Description of the serum samples provided by the European Union Reference Laboratory for African Swine FeverBatch IDASF-CPASF-CNASF-Ref-1 Batch 3S25S26S27S28S29S30S31S32

Paper: PMC10711508
